Paper: PMC8698267
Gene lists read by software from the paper's tables and supplementary files (Rummagene). Names were converted to human gene symbols, whatever the organism studied; row order is not kept.

Column: biomolecules-11-01768.nxml--Name
Caption: for 60 s for 40 cycles. The PCR primers (Metabion) were as presented in **Table 1**  List of primers usedCCR1CCR2CCR3CCR5CCR6CCL2CCL5CCL20β-actin
Genes (8): CCR6 CCR5 CCL5 CCL20 CCL2 CCR2 CCR3 CCR1
